Gene lists read by software from the paper's tables and supplementary files (Rummagene). Names were converted to human gene symbols, whatever the organism studied; row order is not kept.

Genes (1144): TUSC1, CAV1, TPD52L1, GRIK1, DUSP6, CABYR, DBR1, HYI, BID, MSL2, GRIA4, EPB41L4B, RNF7, MAP7, NME3, AKIRIN1, SPAG1, RNF112, ABTB1, MAT2B, NPAS4, PTPN2, TSC22D1, ZFP36L1, CASZ1, NT5DC3, VAT1, TDRD7, MT1E, NKAIN2, PIM1, MVB12B, CAPS2, DCLK2, G3BP1, DTNBP1, LGALS8, LMCD1, NEDD8, LRRN2, PWWP2B, MN1, ZFAND6, EPC1, PACRG, ZNF468, PNOC, FBXW7, EML1, ZFP91, JMY, RNF122, EPHA10, SYNJ2BP, TAGLN2, MFGE8, SLC44A1, HDAC4, SHC4, NRIP3, EBF3, CNTNAP1, KLHL1, CLOCK, SUCLG2, KIF1B, ADAM10, FBXW4, MED21, CCDC102A, TACC2, TPSG1, COL4A6, MPPED2, GPR37, IRF2BP2, RAPGEF6, PM20D2, IAH1, STOM, DZIP1, P2RY13, CHRM3, EIF4G1, DPP3, KLF12, TM4SF18, RAI14, SMOC1, HVCN1, MFHAS1, TNFSF12, DEF8, LPAR6, PNMA3, ATP2B1, CYBA, AFF3, PRRC1, SLC25A18, ELAPOR2, CHD8, DYNC1I1, SLC2A4RG, SDCBP2, PRDX5, LMO3, FUT8, TRAM1L1, PDE4B, EMID1, YIPF6, RTL9, CBX4, ZNF618, IP6K2, GPX3, CAMK2N2, FOXD4, SP8, RPL8, ANKRD35, INF2, CARMIL1, BTBD3, ARSD, GNAI1, MAFF, LPAR5, EMC6, DYNLL2, AXL, PEX5L, GRM2, GRP, ACOT13, NKD2, CALHM5, CCND2, RAB9B, SLC4A2, NXT2, SERPINE2, COL16A1, SEC61A2, SSBP2, LIN7C, GAS7, TMEM156, LRRC3B, NDRG2, ECSCR, TOX2, RYBP, PCDH17, BLVRB, CLK1, SNRPN, GAP43, DTL, MPPED1, DSTYK, F3, CSMD2, SHROOM3, LGI4, HOPX, KISS1R, RHOQ, ISG15, GFRA1, MAGEE1, MAPK10, GTF2I, FUT4, LTBP3, TRAM1, POU3F2, PXMP4, GUCY1A1, PCDHB4, DNAJC5, SOX9, AZIN1, NIPSNAP3A, PTPRZ1, MXRA7, ZNF148, DIRAS2, SERP2, EFEMP2, B3GNT2, RBM11, CHD7, CYB5A, AP1S1, GCHFR, PPP2R3A, ARHGEF17, GATM, RBFOX2, ZFAND3, TXNL4A, CARS1, NXPH1, MAGEL2, PCBD1, TSLIG1, RNF182, BCHE, SEH1L, SURF1, GABRA5, RBMS1, MAMDC2, RASAL2, TNFRSF10B, ACTR3B, TBR1, ZNF274, C1QL4, SERTAD1, ESYT2, FAM181B, CSRNP1, HS6ST2, H2AC19, VWA5A, SATB2, APLP2, DHRS3, DACH1, DUSP5, OTUB2, ALDH8A1, APP, CDC42EP4, DHCR24, RASSF4, C1QTNF4, RAD54L2, RNF146, RIPPLY2, SERF1B, WNT3, CRADD, TARS3, SFXN5, SCG2, PLPPR1, NNAT, PDE2A, SH3GL3, SCN2B, PIAS1, LRRC7, IKZF4, MTMR11, PTPRM, CDS1, SLC25A27, FDPS, ZNF536, RAP2A, RHBDL3, ZBTB11, ZNF273, MPRIP, PAIP2, HSD17B14, EBP, TPM4, ZNF154, VAV3, MYLIP, CLTB, ZBTB46, THBS3, TMEM168, SACS, P3H4, FSD1, NXPH4, FCHO2, KCNK2, HRK, COG5, H2BC12, VPS50, FAM135A, TOX, PHF11, RAMAC, SYBU, KCNJ8, SEMA3C, ASTE1, AHI1, RUSC1, CYB561D2, PARP4, PGAM4, SPAST, DCBLD2, OAZ2, TSPYL5, CCDC127, OPLAH, TRIM36, IRX6, MMP28, RHOBTB1, CYFIP1, COL4A5, CHMP2A, ITGB5, ATRX, ZNF385B, LARP1B, ARHGAP45, RNPC3, RTN1, WDR37, FBXO6, ZBTB18, IRX5, ABCC8, UBE2E2, PPP2R5A, HSPA12B, TMEM123, KIAA0319, PIAS2, RASGRP1, RASGRP3, TSTD1, ETNK2, SFRP1, SCARF2, IFI27L1, EMC8, EBF1, FAM110D, PLPP3, RNF157, CAVIN4, SLC25A25, MYT1, LUC7L2, FGFRL1, ZNF233, TMEM70, CTDSP1, LIN9, KCNT1, MTARC2, PCSK1, MOB3B, WDR73, NENF, SMAD7, OCIAD2, ELAVL4, ADGRV1, H3-4, NR1D2, KIAA1191, IER5L, PACSIN1, UBL5, MEGF10, ADHFE1, RPL14, FBN2, TAFA1, IRX3, RPRM, DCP2, CNN2, NMNAT3, GPR3, NELL2, MYD88, SULF1, CD63, B3GALNT1, ID2, ROBO3, PSRC1, PBX3, KCNK4, LAPTM4B, CACNA1E, MAP1LC3A, ARPP21, ZNHIT1, CRYM, ENOX2, PUS7, SHD, COL26A1, ZNF234, GPR34, KDM2B, RASGEF1C, PTGR1, ICAM2, ACOT2, ESAM, NOTCH3, ACVR2B, SH3KBP1, DOK5, STK3, TRIB2, QTRT1, SH3PXD2B, AMY1B, UBE2W, PLS3, MTARC1, ZNF311, ATP2B2, GYG1, SLITRK4, IQGAP2, AMMECR1, RAB33B, MYCN, OLIG2, RGS5, KIF15, NOVA1, MRPS33, MELK, FERMT2, BHLHE22, SOX8, RAB11FIP1, UBTD1, TBL1X, NEFH, PPP2R2C, GCLM, PCNX2, FAM13C, GPR137B, ACVRL1, H4C8, TMEM135, PKN1, AIF1, ZNF23, EPHB2, POGLUT3, MARK2, CDH11, ADPRHL1, NDUFA7, SNF8, SH2D5, FRMPD3, RABL2A, PRKD1, UBE2Z, PHF21B, ATP5MC1, CNGB1, FXYD7, KLHDC9, MRPL43, GREB1L, RGS4, RAB3C, ETS1, PCDH10, CDCA7, REPS2, PDK4, PTP4A3, CX3CR1, OCRL, TH, H1-2, CYP27A1, TMEM150C, NPPA, CROCC, SGTB, FKRP, SMC1A, TBC1D24, CEP135, NUDT18, SLC7A3, CD79B, PBRM1, H2AC6, TPX2, TVP23A, IFT27, NFIB, FILIP1, ITGA2, ANKRD34A, PTPRG, MTMR10, B2M, SDSL, SRGN, DHRS13, RWDD1, TDG, CAMKK2, ECEL1, RPS4X, MYO10, GYG2, NGB, IQSEC1, G6PC3, SNX7, BCL11A, TMT1A, TIAM2, NEK11, NKX2-2, CTTNBP2, ZNF562, ZFHX3, SIPA1L2, WDR25, NTMT1, IQCN, DMPK, DPF3, OGA, FBXO4, ZNF214, MGMT, LMO7, MYRIP, SLIT2, PYCR1, RPL6, VWC2, SLC35F2, MNS1, NPR2, WNT5B, RERG, PLAGL1, HSPA4, TAF15, TRAF5, MBNL2, UNC13C, NLN, GPX7, CACNA2D2, SEL1L3, GABRE, ANXA1, DUSP16, CX3CL1, MTRF1L, MBOAT2, ROCK1, IL11, MAL2, ZMAT4, CYTH2, RAB3IP, CTCFL, TMSB4X, STARD3, USP1, SH2D3C, CCDC71, RORB, KCNH8, ISCU, FZD4, KCTD7, BCAP29, ADGRG6, KCNH3, ARL4A, MYH7, SRGAP2, LYSMD2, PTPRK, GSTM2, LGALS3BP, PURB, MCM6, EZR, SOX3, CCNE1, SLC25A43, TAP1, ZNF630, HINT3, AKT3, PRKAR1B, MERTK, MAP3K14, SHANK2, TMEFF2, DLGAP2, CIDEB, SHMT2, DNAJA4, EDNRB, PIK3R3, SPIRE1, UTP23, PRICKLE1, HYLS1, BMP8B, PEA15, ZNF438, AGTR1, GRAP, ROMO1, SUSD1, THBS4, TAC1, DPCD, ZNF521, LBH, RGS2, FAIM, ANKS1A, DNAJC15, OTUD1, TEAD2, YAP1, ETV4, RNASEH2B, TNFRSF12A, ADAM11, EFNB2, NQO2, IER3, ANKRD54, FAM110B, CTSF, UGGT1, RPL34, EPCAM, DFFA, PLEKHB2, GAS1, RPL23, SNURF, SH3RF3, BRSK2, DNAJB4, NDUFA5, USH1G, CAT, PDP1, CRLF3, TM7SF2, NAPEPLD, SRSF5, PTPRD, PLK4, PRDM16, TMEM130, RALB, HDAC9, DOCK9, CYYR1, SLC38A6, ALKBH6, BCAN, RGS7, RFTN2, EPHX4, CAMK2B, UBE2O, NR2F2, RELL1, ECT2, KCNK3, UPK3BL1, DEPTOR, CA2, NFE2L3, QTMAN, GTF2H1, ACLY, NCOA1, RAP1GAP, ZBTB44, PPP1R1A, STARD3NL, SLC38A7, SUMO4, CDK5R1, PLCE1, S1PR1, PLEKHH3, RGS11, BLCAP, POU4F2, HCFC2, DMXL1, RETREG1, RBFOX1, P2RY12, BEX3, MAP2K4, CCDC14, ANK1, BAG3, SH3GL2, GALC, RCN1, TRIM73, H2BC21, MTHFR, TSHZ2, REM2, CNBP, NACAD, NECTIN2, CD320, TP53INP2, NDST1, HYOU1, SGK3, TRO, CSRNP3, CYLD, GPC2, CAV2, PRPF40B, PKIB, ROBO2, SULF2, PPFIBP2, SNCB, SAV1, IRX1, NMT2, MFNG, NOL3, FBN3, NIPAL3, ONECUT2, CAMKV, SLC1A3, SPHKAP, FAT1, ASIC2, SCARA3, GCNT2, SIX5, IPO9, ETFB, CUEDC1, TOGARAM1, PDLIM3, KIAA1958, CTSO, RNF2, MATK, CLIC1, TNS3, ZNF93, GPM6A, PCDHA1, MCM7, PMS1, UGCG, SLC2A10, RASGRP2, VGLL4, KCNIP3, OSBPL10, HACD3, PCGF6, PAOX, DPM2, PDE1B, NEUROD2, LSAMP, NPAS1, RPRML, RSRC1, FAM149A, NOMO1, ZNF669, ZNF519, ERGIC1, TRIM66, UNCX, LSM14B, RPL22, THUMPD1, NOTCH1, IDS, KIF20A, HBG2, PLPPR4, TMX4, NTRK3, TENT5A, CRABP1, IGSF1, NTSR1, RND2, ANKRD24, CD34, ZNF365, PRKDC, GPC4, ZNF543, CXXC5, FZD8, ANKRD12, CPNE6, FAM13A, STAT3, CXCL14, SMARCC2, NTRK1, KLHL17, FAM111A, RIPOR2, QPCT, NRGN, TGIF1, ATP5PF, AIF1L, SH3RF1, CXCR4, PKM, MDM4, GRB2, NFATC2IP, SYNM, NEMP1, H1-0, ANKRD17, FBXO3, KCNG1, ITGAV, ATAD2, SEPHS2, PVR, HACD2, NOXA1, ARL4D, ALOX15B, CDKL2, ATP1B3, DACH2, TPP2, PCGF1, SLBP, QRICH1, SKA2, DENND4C, GUCA1A, ABI3BP, USP25, RAD51, RYR2, ZNF644, H4C5, DTWD1, ST8SIA4, COL7A1, FAM167A, DEXI, CITED1, FBXO2, BBS4, TFAP2A, IL33, PLGLB1, PLPPR5, SLA, CRACR2B, NME2, RNF14, FBXO30, FBXL3, WASHC4, ADGRG1, HEG1, CUX2, CELF2, CDH18, NR2E1, MVD, RNF115, HSD17B11, FAM50B, MTUS1, ASCL1, TSPO, FEM1C, BACH2, KIAA0319L, MTHFD2, GSTM1, IRX2, H2AC18, TADA2A, VGF, LIMK1, OGDHL, COL9A2, MCTP1, CRYGD, RRAGC, SINHCAF, STC1, TGFBRAP1, ABCA7, LHX2, ZFP3, ENTPD4, SLC35G2, SERTAD4, LGALS3, NME1-NME2, SPRY4, OTUD6B, RPS26, ANO4, ME3, MAGI1, EXD3, SLC27A3, NAAA, TSPAN2, PRPF40A, MMP10, MAN1C1, TWF1, SLC25A3, SLC40A1, TSPYL4, SCG5, FABP3, FRMPD4, LDLR, TPPP, ATF3, KCNS1, COLQ, PARP10, ATP11B, SUGP2, LMO1, DHRS9, HEY1, MMP25, ARL15, SLC66A3, NUCKS1, MAP6, SLC25A16, CHD4, AEN, DEK, FOXD4L1, DENND11, EMX2, KCNJ4, PHACTR1, NEUROD6, RPL10A, CHL1, S100A16, CDKN1C, ZNF728, MAP3K9, EGR1, ACOT1, FSTL1, SLITRK3, PPM1M, RPL36, KCTD12, CD46, FABP7, TMEM158, PKP4, STXBP1, GALE, SOX15, INPPL1, FOXQ1, ZNF671, FAR2, ZBTB43, ZC4H2, VLDLR, ZNF280D, HYCC1, CBLN1, RELL2, ADRA2A, ELFN2, ITPKA, KLHL13, GPER1, DLG2, N4BP2L1, ANGPTL2, S1PR3, SLC25A26, CDS2, SALL3, VCL, RCAN2, BLOC1S2, CELF4, NME6, NYNRIN, MEGF6, TENM4, RPL9, CTDSP2, ATP6V0A2, MMAB, CCNB1, ABTB3, ZNF680, OPA3, IFI44, PLEKHA1, ZCCHC12, VASP, ZNF185, RAB34, GNB5, HERPUD1, SERF1A, GRB14, ARHGAP20, KBTBD11, NFASC, NACA2, SUPT20H, ZNF326, RPS6, DNAJC12, SYPL1, ATP2B4, KCNF1, RETREG2, MYO5A, IQGAP1, PPP1R3C, ECI2, LY86, RHOJ, VPS25, ZFP69, OMG, RAPH1, PNPO, ARX, RFX4, PSIP1, TCEAL6, PRKCB, IGF2BP1, ZBTB2, RAMP2, NAB2, SPSB3, GPR68, CHN1, SHTN1, CTPS2, MACROH2A2, CBX3, PCDHA4, RECK, GADD45A, GDF11, CAP2, MICU3, NR2F1, SPOPL, UNC5D, PRMT1, IL13RA1, SLC11A2, AGAP1, RAB13, FAM107A, CHRNA3, FAM133A, CIDEA, NAALAD2, VAT1L, VASH1, OLIG1, CYTIP, CDKN1A, EEF1B2, OLR1, SGIP1, NDRG1, GSK3B, RAD50, COX7A1, H3C7, CHSY3, RBBP4, STN1, NOL4, H2BC5, NPAS2, PREX1, RPL39L, PIGP, MAP1B, ZMYND8, GALT, CGRRF1, SLC6A8, ADAMTSL2, GJC2, EIF4E3, XKR8, SORBS3, INTU, RIT1, TMEM201, LIPG, MAP2K3, PTS, PC
Column: NIHMS352073-supplement-4.xls-diff_iPSC_vs_Brain-Description

Paper: PMC3338985
